Paper: PMC9122534
Gene lists read by software from the paper's tables and supplementary files (Rummagene). Names were converted to human gene symbols, whatever the organism studied; row order is not kept.

Column: gkac028.nxml--Genes
Caption: of curated genes in COSMIC and CancerMine. Overall, our workflow identified many additional genes (**1**)  Top 10 putative driver genes and mutations with IDR mutational hotspots across cancer typesANK1CTNNB1GLI1ZMYM2NOTCH2MUC16PRDM2TRIP11PRCCDAXX
Genes (10): ANK1 CTNNB1 DAXX PRDM2 TRIP11 GLI1 PRCC NOTCH2 ZMYM2 MUC16
